Paper: PMC11731550 (part 1 of 3)
Gene lists read by software from the paper's tables and supplementary files (Rummagene). Names were converted to human gene symbols, whatever the organism studied; row order is not kept.

Column: 12864_2025_11223_MOESM6_ESM.xlsx-DEMs_in_LDvsSF-Supplementary_Table_S6_List_of_all_DE_RNAs_between_LD_SF_and_VF
Genes (2465): AACS, AARSD1, ABAT, ABCA10, ABCA9, ABCC11, ABCC5, ABCC8, ABCD2, ABCD4, ABCF2, ABCG2, ABHD11, ABHD15, ABHD17C, ABHD6, ABLIM2, ABRA, ABRACL, ABTB3, ACACA, ACACB, ACADL, ACADVL, ACAP2, ACAT2, ACCS, ACE2, ACER2, ACER3, ACLY, ACO2, ACOT2, ACP5, ACRBP, ACSBG1, ACSL4, ACSL5, ACSL6, ACSM5, ACSS2, ACSS3, ACTA1, ACTB, ACTC1, ACTG2, ACTN1, ACTN2, ACTN3, ACTN4, ACTR2, ACTR3, ACTR3B, ACVR1C, ACVR2B, ACYP2, ADAM17, ADAMTS12, ADAMTS15, ADAMTS16, ADAMTS18, ADAMTS19, ADAMTS20, ADAMTS4, ADAMTS5, ADAMTS7, ADAMTSL3, ADAP2, ADCY1, ADCY2, ADCY5, ADCY9, ADCYAP1R1, ADD2, ADD3, ADGB, ADGRA2, ADGRB1, ADGRE3, ADGRG6, ADGRL3, ADGRL4, ADIPOQ, ADIPOR1, ADIRF, ADM, ADORA1, ADRA1A, ADRB1, ADRM1, ADSS1, ADSS2, ADTRP, AFF3, AGBL1, AGFG2, AGL, AGPAT2, AGPAT5, AGTR1, AHNAK2, AHR, AIDA, AIF1, AIF1L, AIMP2, AJUBA, AK1, AKAIN1, AKAP11, AKAP12, AKAP6, AKR1B1, AKT3, ALAS1, ALDH1A1, ALDH1A3, ALDH1L1, ALDH1L2, ALDH2, ALDH3B1, ALDH9A1, ALDOA, ALG8, ALK, ALKBH5, ALOX5, ALPK1, ALPK2, ALPK3, ALPL, AMOT, AMPD1, AMPD3, ANAPC15, ANGPTL1, ANGPTL7, ANGPTL8, ANK1, ANK3, ANKEF1, ANKRD1, ANKRD2, ANKRD23, ANKRD29, ANKRD6, ANKRD9, ANO1, ANO10, ANO3, ANO5, ANPEP, ANXA1, ANXA2, ANXA4, ANXA5, AP1G2, AP1S1, AP1S2, AP3S1, APBB1IP, APH1B, APLP1, APOBEC2, APOE, APOLD1, AQP3, AQP4, AQP7, ARAP2, ARFGAP2, ARFGAP3, ARHGAP11A, ARHGAP15, ARHGAP25, ARHGAP29, ARHGAP30, ARHGAP31, ARHGAP4, ARIH2, ARL4D, ARL6IP1, ARMCX1, ARMCX4, ARPC1B, ARPC3, ARPC5, ARRB1, ARRDC2, ARSB, ARSK, ARSL, ART3, ART4, ARX, ASAP3, ASB1, ASB12, ASB14, ASB15, ASB16, ASB18, ASB2, ASB4, ASB5, ASGR1, ASGR2, ASPH, ASPM, ASPN, ATAD5, ATCAY, ATF4, ATF5, ATG4C, ATG4D, ATG9A, ATL3, ATP10A, ATP10D, ATP11C, ATP12A, ATP13A3, ATP13A4, ATP1A2, ATP2A1, ATP2B2, ATP2B4, ATP5F1B, ATP5MC1, ATP6AP2, ATP6V0D2, ATP6V1A, ATP8A1, ATP8B4, ATP9B, ATRNL1, ATXN3, AXL, B3GALNT1, B3GALNT2, B3GALT1, B3GAT1, B3GNT6, B4GALNT3, BACH2, BAG2, BAG3, BAG4, BCHE, BCL2L13, BCL7A, BCS1L, BDKRB2, BEGAIN, BEST3, BGN, BIN1, BLCAP, BLNK, BLTP3B, BMP1, BNIP3L, BOLL, BPGM, BTBD1, BTC, BTG3, BTK, BTNL9, BUB1B, BZW1, BZW2, C1QA, C1QB, C1QC, C1QTNF1, C1QTNF7, C1S, C2CD2, C3, C3AR1, CA10, CA14, CA3, CABLES1, CACNA1A, CACNA1C, CACNA1S, CACNA2D1, CACNA2D2, CACNB1, CACNG1, CACNG4, CACNG6, CACNG7, CADM2, CALCRL, CALD1, CALM3, CALML6, CALU, CAMK1, CAMK1D, CAMK2A, CAMK2B, CAMSAP1, CAND2, CAP1, CAP2, CAPG, CAPN11, CAPN3, CAPZA1, CARD11, CARD14, CARD6, CARD9, CARHSP1, CARM1, CARNS1, CASP1, CASP4, CASP8, CASQ1, CASQ2, CASS4, CASTOR2, CASZ1, CAV1, CAV2, CAV3, CAVIN2, CAVIN3, CAVIN4, CBLN4, CBR1, CC2D2A, CC2D2B, CCDC112, CCDC13, CCDC138, CCDC141, CCDC150, CCDC167, CCDC197, CCDC3, CCDC50, CCDC80, CCDC83, CCDC88A, CCDC88C, CCDC92, CCL26, CCL3, CCL8, CCN5, CCNB1, CCNB2, CCNE2, CCNF, CCNG1, CD14, CD163, CD1E, CD200, CD200R1L, CD209, CD24, CD248, CD276, CD2AP, CD300E, CD300LG, CD302, CD36, CD37, CD44, CD47, CD53, CD55, CD68, CD83, CD84, CD86, CD9, CD93, CDC34, CDC42BPG, CDC7, CDCA4, CDCA8, CDH1, CDH13, CDH15, CDH17, CDH19, CDH20, CDH24, CDHR4, CDK1, CDK14, CDK6, CDKL4, CDKN1C, CDKN2B, CDNF, CDON, CDR2L, CDS2, CEACAM1, CEBPA, CECR2, CENPH, CEP112, CEP162, CEP55, CEP85, CEP97, CERS6, CFAP161, CFAP44, CFI, CFL1, CFLAR, CGN, CGNL1, CHAF1A, CHCHD10, CHEK2, CHI3L1, CHIC1, CHL1, CHMP4C, CHP2, CHRDL1, CHRDL2, CHRNA1, CHRNA3, CHRNB1, CHRND, CHRNE, CHST15, CHST2, CHST3, CIART, CIB4, CIDEA, CIDEC, CILK1, CIPC, CISH, CKB, CKM, CKMT2, CLCN1, CLCN4, CLCNKA, CLDN10, CLDN15, CLDN4, CLDN5, CLEC12A, CLEC1A, CLEC3B, CLEC4D, CLEC4E, CLEC5A, CLEC7A, CLIC1, CLIC2, CLIC4, CLIC5, CLIP1, CLIP4, CLMP, CLN5, CLSTN3, CLU, CMBL, CMKLR2, CMPK2, CMSS1, CMTM3, CMTM8, CMYA5, CNBP, CNDP2, CNKSR1, CNKSR2, CNTLN, CNTN4, CNTNAP1, COBL, COBLL1, COL11A2, COL18A1, COL3A1, COL4A1, COL4A2, COL4A4, COL5A1, COL5A2, COL5A3, COL8A1, COLQ, COPS4, COQ10A, COQ8A, CORO2B, CORO6, COTL1, COX17, COX5A, COX6A2, COX7A1, COX7A2, COX8A, CP, CPAMD8, CPEB3, CPLANE1, CPNE3, CPNE5, CPNE8, CPT1C, CPXM1, CR2, CRAT, CREB3L3, CREBL2, CREM, CRHR1, CRISPLD2, CRKL, CROT, CRYAB, CRYBG1, CSF1, CSF1R, CSRNP3, CSRP3, CST3, CST6, CSTB, CTDNEP1, CTNNA3, CTSC, CTSH, CTSS, CTSZ, CTXN3, CUEDC1, CUL4A, CUL4B, CUTC, CX3CL1, CXADR, CXCL12, CXCL14, CXCL16, CXXC5, CYB5A, CYB5R1, CYBA, CYBB, CYBRD1, CYP20A1, CYP27A1, CYP2J2, CYP39A1, CYP4F2, CYP4V2, CYP7B1, CYRIA, DAB1, DAB2, DAGLA, DAP, DAPK1, DAPK2, DBF4, DBI, DBN1, DBNDD2, DCAF6, DCBLD2, DCLK1, DDC, DDHD1, DDHD2, DDIT4L, DDO, DDR2, DDT, DEAF1, DECR1, DEGS1, DENND2D, DENND6A, DES, DET1, DGAT2, DGKD, DHCR24, DHDH, DHFR, DHRS7, DHRS7C, DHRS9, DHX58, DIAPH2, DIRAS1, DKK1, DKKL1, DLG2, DLG5, DLL4, DLX4, DMAC2, DMAP1, DMBT1, DMD, DMKN, DMRT2, DMXL2, DNAH9, DNAJA4, DNAJB5, DNASE1L3, DNASE2, DNMBP, DNPEP, DOCK5, DOCK8, DOK2, DOK5, DOK6, DOK7, DPP7, DPP9, DPY19L1, DPY19L3, DPYD, DRAM1, DRD2, DTL, DTNA, DTX3L, DUOX2, DUOXA2, DUSP15, DUSP2, DUSP22, DUSP26, DUSP29, DUSP3, DUSP4, DUSP6, DUSP8, DVL1, DYNC1I1, DYNLT3, DYRK1B, DYSF, DZIP1, E2F6, E2F8, EBF2, EBI3, ECHDC1, ECM1, ECM2, ECPAS, EDA2R, EDEM2, EDN1, EDNRB, EEF1A1, EEF1A2, EFEMP1, EFHD2, EFNA5, EFNB2, EFS, EGLN3, EHBP1, EHD2, EHD4, EIF1, EIF2AK2, EIF4EBP1, ELAPOR2, ELK3, ELN, ELOVL5, ELOVL6, ELOVL7, EMC6, EMC9, EME1, EMILIN2, EML4, EMP1, ENHO, ENO3, ENOX1, ENPP2, ENPP5, ENTPD1, ENTPD2, ENTREP1, EPAS1, EPB41L4A, EPCAM, EPHB2, EPHX1, EPHX2, EPM2A, EPN1, EPOP, EPS8, ERBB4, ERCC6L2, ERFE, ERMP1, ERO1A, ESCO2, ESRP2, ESRRA, ESRRB, ESRRG, ESYT1, ETNPPL, ETV4, EVC, EVI2B, EXOC1L, EXOC3L1, EXOC3L2, EYA4, F11R, F13A1, F3, F5, FABP3, FABP4, FABP5, FAH, FAHD1, FAIM2, FAM117A, FAM117B, FAM131B, FAM171A1, FAM171A2, FAM174A, FAM177A1, FAM184A, FAM20A, FAM228B, FAM229B, FAM241A, FAM241B, FAM43A, FAM43B, FAM76B, FAM78A, FAM78B, FAM91A1, FANCA, FAP, FAR2, FASN, FASTKD4, FAT1, FBN1, FBN3, FBP1, FBP2, FBXL4, FBXL7, FBXO16, FBXO31, FBXO40, FBXW4, FCER1G, FCGBP, FCGR1A, FCGR3A, FCN1, FEM1A, FER, FERMT3, FES, FFAR3, FFAR4, FGF1, FGF11, FGF12, FGF13, FGF2, FGF7, FGFR1, FGFR2, FGFR4, FGG, FGL1, FGL2, FHIP1A, FHL1, FHL3, FHOD1, FHOD3, FIGN, FILIP1L, FITM1, FKBP11, FKBP14, FKBP4, FKBP9, FLI1, FLII, FLNA, FLVCR2, FMN1, FMO3, FMO4, FMO5, FNBP1, FNDC5, FOXF1, FOXM1, FOXN4, FOXO4, FOXO6, FOXQ1, FRAS1, FREM2, FRK, FRMD4B, FRZB, FSD2, FSTL1, FSTL4, FUCA2, FUZ, FXR1, FXYD5, FYB2, FYCO1, FYN, FZD1, FZD4, FZD7, FZD9, G0S2, G2E3, G6PD, GAB2, GADL1, GALNT14, GALNT15, GALNT16, GALNT17, GALNT6, GALNT7, GALNT9, GAMT, GANC, GAPDH, GAREM2, GARIN5A, GAS2L1, GAS2L2, GAS2L3, GBA2, GCGR, GCSAML, GDA, GDF11, GEM, GEN1, GGH, GGT7, GIPR, GJC1, GLA, GLDC, GLI3, GLIPR1, GLIS2, GLT1D1, GM2A, GMFB, GMFG, GMIP, GMPR, GNA15, GNAI1, GNAI2, GNAI3, GNB4, GNG2, GNS, GOLGA7B, GOLIM4, GOSR1, GOT1, GOT2, GPAM, GPC3, GPC6, GPD2, GPI, GPIHBP1, GPM6A, GPM6B, GPNMB, GPR108, GPR137B, GPR156, GPR157, GPR19, GPR34, GPR63, GPR88, GPRC5A, GPRC5C, GPSM1, GPT, GRB10, GREB1, GREM1, GRIN3A, GRIP2, GRM4, GRN, GRP, GRTP1, GSAP, GSC, GSDMB, GSS, GSTA3, GSTA4, GSTT2, GSTT4, GTSE1, GUCD1, GUCY1B1, GUCY2C, GULP1, GUSB, GXYLT1, GXYLT2, GYG1, GYS1, GYS2, H1-3, H3C11, HABP2, HACD2, HACD4, HAS2, HAUS1, HCFC1R1, HCK, HCLS1, HCRTR1, HDAC11, HDGFL3, HEBP1, HEBP2, HECW2, HELLS, HERC5, HERC6, HES6, HEXB, HGF, HHATL, HHEX, HIF1A, HIF1AN, HIP1, HJV, HK1, HK3, HLTF, HMCN1, HMCN2, HMG20B, HMGA1, HMGB3, HMGCL, HNF4A, HOMER1, HOMER2, HOXB6, HOXB7, HOXD1, HOXD8, HOXD9, HP, HPCAL4, HPSE2, HRAS, HRC, HRH1, HRH2, HS3ST5, HSD17B11, HSD17B12, HSDL1, HSF1, HSP90B1, HSPA12A, HSPA13, HSPA1A, HSPA6, HSPB1, HSPB2, HSPB3, HSPB6, HSPB7, HSPB8, HTATSF1, HTR7, ICA1, ICA1L, ID2, IDH1, IDH2, IDI1, IDUA, IFI16, IFI27, IFI30, IFI44L, IFIT5, IFITM10, IFNAR1, IFNAR2, IFNLR1, IFT52, IGDCC4, IGF1, IGFBP2, IGFBP3, IGFBP4, IGFBP7, IGFN1, IGSF10, IGSF6, IGSF9B, IKBKE, IL10RA, IL13RA1, IL17RE, IL17REL, IL1B, IL1R1, IL1RAP, IL1RN, IL6ST, IMPDH1, INCA1, INF2, INHA, INPPL1, INSC, INSIG1, IPO13, IQCK, IQGAP1, IQGAP2, IRAK3, IRAK4, IRF4, IRX1, IRX2, IRX3, IRX5, ISOC1, ITGA7, ITGA9, ITGB2, ITGB3, ITGB6, ITGBL1, ITIH5, ITPKA, ITPRIPL1, IVNS1ABP, JAG1, JAM2, JPH1, JPH2, JPT1, JSRP1, KAZN, KBTBD12, KBTBD13, KCNA7, KCNB1, KCNB2, KCNC4, KCNG2, KCNH1, KCNH3, KCNIP2, KCNJ11, KCNJ12, KCNK17, KCNK3, KCNK5, KCNMB2, KCNN2, KCNN3, KCNN4, KCNQ4, KCNQ5, KCNT1, KCTD10, KCTD12, KDR, KDSR, KEAP1, KIAA0040, KIF11, KIF1C, KIF20A, KIF22, KIF25, KIF27, KIF4A, KIF6, KIF7, KIFC2, KIFC3, KIRREL1, KIT, KL, KLB, KLF10, KLF3, KLF7, KLF8, KLHDC3, KLHL21, KLHL23, KLHL30, KLHL31, KLHL33, KLHL34, KLHL38, KLHL4, KLHL40, KLHL41, KLHL42, KLHL5, KLK13, KLK7, KNTC1, KPNA3, KREMEN1, KRT19, KRT79, KY, KYNU, L2HGDH, LACC1, LAMA3, LAMA4, LAMC3, LAPTM5, LARGE1, LASP1, LBP, LBX1, LCP1, LCP2, LCT, LDAF1, LDAH, LDB2, LDB3, LDHA, LDHB, LDHD, LDLR, LEP, LEPROT, LGALS12, LGALS3BP, LGALS8, LGALS9, LGR5, LHCGR, LHFPL2, LHFPL3, LHX6, LIMA1, LIN7A, LIN7B, LINGO1, LIPA, LIPE, LIPG, LMBR1L, LMCD1, LMO1, LMO4, LMO7, LMOD1, LMOD2, LMOD3, LPAR2, LPAR4, LPAR6, LPCAT1, LPIN2, LPL, LRAT, LRATD1, LRATD2, LRP1, LRP3, LRP4, LRRC1, LRRC14B, LRRC15, LRRC17, LRRC2, LRRC20, LRRC30, LRRC39, LRRC49, LRRC56, LRRC58, LRRC71, LRRC72, LRRC8B, LRRC8D, LRRK1, LRRN1, LRRTM3, LSAMP, LSS, LUM, LXN, LY9, LY96, LYN, LYNX1, LYZ, LZTS3, MACROD1, MAFA, MAL2, MALRD1, MAMDC2, MAML2, MAN1A1, MAN1C1, MAN2A1, MANEA, MANSC1, MAOA, MAP2, MAP2K2, MAP2K6, MAP3K20, MAP3K7CL, MAP3K8, MAP7, MAP7D1, MAPK12, MAPK6, MAPKAPK2, MAPKAPK3, MAPRE2, MAPRE3, MAPT, MARK1, MARVELD1, MARVELD2, MAST2, MATK, MAX, MAZ, MB, MBD3, MBNL3, MBP, MCAM, MCAT, MCHR1, MCOLN3, MCTP1, MCU, MCUB, MDFI, MDFIC, MDFIC2, MDGA2, MDH2, ME1, MED31, MEDAG, MEF2C, MEF2D, MEIS2, MEOX1, MERTK, METTL21C, MFAP3L, MFAP5, MFHAS1, MFN2, MFNG, MGP, MGST1, MIB2, MICAL1, MICAL3, MIEF2, MILR1, MKNK2, MLF1, MLIP, MLKL, MLLT11, MLLT6, MLXIP, MLXIPL, MLYCD, MMD, MMP12, MMP14, MMP19, MMP28, MMP9, MMRN1, MN1, MNMIP1, MOB1A, MOCOS, MOG, MOGAT1, MPEG1, MPI, MPP7, MPV17L, MPZL1, MRAS, MRLN, MROH5, MRPL37, MRPS25, MS4A2, MS4A7, MSI2, MSMO1, MSR1, MSRA, MSRB1, MST1, MST1R, MSTN, MSX1, MTAP, MTFR1, MTMR12, MTPN, MTURN, MUSK, MUSTN1, MX1, MX2, MYADML2, MYBL2, MYBPC1, MYBPH, MYCT1, MYD88, MYEF2, MYF6, MYH7B, MYL1, MYL11, MYL2, MYL3, MYL6, MYL6B, MYLK, MYLK2, MYLK4, MYMK, MYO18B, MYO1B, MYO1G, MYO5A, MYO6, MYOD1, MYOF, MYOG, MYOM1, MYOM2, MYOM3, MYOZ2, MYOZ3, MYPN, MYZAP, NACA, NADK, NAGA, NAIP, NANOS1, NAP1L1, NAPRT, NAT1, NBDY, NCAM1, NCDN, NCF1, NCF2, NCF4, NCKAP1L, NCKAP5, NCOA7, NCS1, NDE1, NDRG1, NDRG2, NDUFA11, NDUFAF8, NDUFB7, NDUFB9, NDUFS1, NDUFS3, NDUFS8, NEB, NEDD4L, NEURL1, NEURL1B, NEXN, NFATC1, NFATC4, NFE2L1, NFIX, NFKBIL1, NHERF4, NHLRC1, NHS, NHSL2, NIBAN2, NIM1K, NIN, NIPA1, NIPAL2, NIPSNAP3A, NKAIN1, NKG7, NKIRAS1, NLGN1, NLRC4, NME1, NME6, NMI, NMRK2, NNT, NOC4L, NOL3, NOL4L, NOS1, NOSTRIN, NOTCH2, NOVA1, NPC2, NPEPL1, NPHP4, NPL, NPLOC4, NPNT, NPR1, NPR3, NR2F1, NR5A2, NRAP, NRBP2, NRIP3, NRM, NRP2, NRROS, NRXN1, NSDHL, NSMF, NT5C1A, NT5DC1, NT5DC2, NT5DC3, NT5E, NT5M, NTMT2, NTRK2, NTS, NUDCD3, NUDT5, NUS1, NXN, NXT2, NYNRIN, OAF, OBSCN, OBSL1, OCIAD2, ODAD3, ODC1, OGFRL1, OGN, OLFML1, OLFML2A, OLR1, OPCML, OPRL1, OR2J2, OR52B2, OS9, OSBP2, OSBPL8, OSER1, OSTM1, OTUD1, OTUD7B, OTULINL, P2RX1, P2RX5, P2RY1, PABPC4, PABPC4L, PACSIN3, PADI1, PADI2, PAIP2B, PAK3, PAM16, PANX2, PAPPA2, PAPSS1, PAPSS2, PARP12, PARP14, PARP8, PARP9, PARPBP, PARVA, PARVB, PARVG, PAWR, PBK, PBX3, PC, PCDH7, PCDH9, PCED1B, PCK1, PCK2, PCOLCE2, PCSK5, PDCD10, PDE1A, PDE2A, PDE3B, PDE4A, PDE4C, PDE4D, PDE4DIP, PDE7A, PDGFRB, PDHX, PDK2, PDLIM3, PDLIM5, PDLIM7, PDP2, PDZRN3, PEAR1, PEBP4, PECAM1, PEMT, PERM1, PEX5L, PFKFB1, PFKFB3, PFKFB4, PFKL, PFKM, PFKP, PGAM1, PGAM2, PGD, PGK1, PGM1, PGM2, PGM2L1, PGPEP1L, PGRMC1, PHACTR2, PHACTR3, PHF24, PHKA1, PHKB, PHKG1, PHLDA1, PHLDB2, PHOSPHO1, PHPT1, PI15, PI16, PICALM, PIGX, PIK3AP1, PIK3R6, PILRA, PINK1, PIP4K2B, PIPOX, PITX1, PITX2, PITX3, PKD2L1, PKIA, PKM, PKNOX2, PKP2, PKP4, PLAAT1, PLAGL1, PLAT, PLAUR, PLB1, PLCB2, PLCD4, PLCL2, PLD1, PLD2, PLEC, PLEKHA5, PLEKHG6, PLEKHG7, PLEKHH2, PLEKHO1, PLEKHO2, PLIN4, PLIN5, PLK2, PLN, PLOD2, PLPP7, PLS3, PLSCR2, PLSCR4, PLTP, PLVAP, PLXND1, PM20D2, PMAIP1, PMM2, PNCK, PNMT, PNRC2, POLDIP2, POLE4, POLG, POLR2I, PON2, POPDC1, POPDC2, POPDC3, POSTN, POU2F3, PPARGC1A, PPDPFL, PPFIBP2, PPIA, PPIB, PPIL6, PPIP5K2, PPM1E, PPM1F, PPM1H, PPM1J, PPP1R12B, PPP1R14C, PPP1R16B, PPP1R1A, PPP1R1B, PPP1R27, PPP1R36, PPP1R3A, PPP1R3F, PPP1R42, PPP2R1B, PPP2R3B, PPP2R5A, PPT1, PRAP1, PRDM6, PRELID1, PREP, PREX2, PRG4, PRICKLE1, PRIMA1, PRKAA2, PRKAB2, PRKAG3, PRKAR2B, PRKCD, PRKCQ, PRKCZ, PRKX, PRND, PRNP, PROCR, PROS1, PRPS2, PRR32, PRR33, PRR5, PRR5L, PRRG1, PRRT3, PRRT4, PRRX2, PRSS33, PRUNE1, PSCA, PSKH1, PSMB5, PSMC5, PSMD4, PSME4, PSPH, PSTPIP2, PTCH2, PTGDR2, PTGER3, PTGR1, PTK2B, PTMA, PTMS, PTP4A3, PTPN12, PTPN4, PTPN6, PTPRJ, PTPRO, PTTG1IP, PUS7L, PXDC1, PYCARD, PYGL, PYGM, QPCT, QPCTL, QPRT, RAB11FIP1, RAB11FIP3, RAB12, RAB1A, RAB20, RAB32, RAB38, RAB3A, RAB3B, RAB44, RAB7B, RAB8B, RABGGTA, RAD23A, RAD23B, RAD52, RALA, RALGPS2, RAMP1, RAP1GDS1, RAP2A, RAPGEF1, RAPGEF5, RAPSN, RARRES1, RARRES2, RASEF, RASGEF1A, RASGEF1B, RASGRP3, RASGRP4, RASL11A, RASSF2, RASSF4, RASSF9, RBBP8, RBFOX1, RBM11, RBM20, RBM24, RBM38, RBM43, RBM47, RBMS1, RBMX2, RBP4, RBP7, RBPJ, RBPMS, RCAN1, RCL1, RCN1, REEP1, REEP3, REEP6, RENBP, REPIN1, RERGL, RETSAT, RFC1, RFTN2, RGL1, RGN, RGS14, RGS19, RGS9, RHNO1, RHPN1, RIBC1, RIDA, RILPL1, RIPK2, RMND5A, RNASE13, RNASE6, RNASET2, RNF122, RNF123, RNF125, RNF128, RNF144A, RNF144B, RNF150, RNF152, RNF180, RNF34, ROBO3, ROBO4, ROCK1, RORC, RP2, RPL3, RPL3L, RPP21, RPP25L, RRAD, RRAGC, RRAGD, RRBP1, RRM2, RRP12, RSAD2, RSPO2, RSRC2, RTL5, RTN2, RTN3, RTN4RL1, RUNX1T1, RXFP2, S100A1, S100A10, S100A11, S100A12, S100A2, S100A3, S100A4, S100A5, S100A8, S100A9, S100B, S100G, SACK1D, SAMD11, SAMD9, SAMHD1, SAMSN1, SAP25, SAR1B, SASH1, SAT1, SBDS, SBK1, SBK2, SC5D, SCAMP5, SCARB1, SCD, SCG2, SCHIP1, SCIN, SCN1B, SCN4A, SCN4B, SCN8A, SCPEP1, SCRIB, SCRN1, SCUBE3, SDF2L1, SDHB, SDR16C5, SDR42E1, SDSL, SEC14L5, SEC24D, SEC31B, SECISBP2L, SEL1L3, SELE, SELENOO, SEMA4D, SEMA4F, SEMA4G, SEMA5A, SEMA6A, SEMA6C, SEPTIN7, SERPINB8, SESN3, SFRP2, SFRP5, SFT2D2, SFTPA1, SFXN1, SFXN2, SFXN3, SGCA, SGCD, SGCG, SGIP1, SGK2, SGO1, SGO2, SGPL1, SGSH, SGSM3, SH2D1B, SH2D7, SH3BGR, SH3BGRL, SH3BGRL3, SH3D19, SH3GL1, SH3GL2, SH3PXD2B, SH3RF2, SH3TC1, SHANK1, SHANK2, SHCBP1, SHE, SHISA2, SHISA4, SHISA6, SHISA7, SHMT1, SHOX2, SHPK, SHROOM3, SHTN1, SIGLEC11, SIGLEC8, SIK2, SIPA1L2, SIRPB2, SIRT4, SIX1, SIX2, SIX4, SKA1, SLA, SLAMF7, SLC10A6, SLC11A1, SLC12A7, SLC13A3, SLC14A1, SLC15A3, SLC16A10, SLC16A11, SLC16A2, SLC16A3, SLC16A6, SLC16A7, SLC1A3, SLC22A16, SLC22A17, SLC23A2, SLC24A3, SLC25A11, SLC25A12, SLC25A16, SLC25A17, SLC25A25, SLC25A35, SLC25A4, SLC25A5, SLC26A2, SLC27A1, SLC29A2, SLC2A13, SLC2A3, SLC2A4, SLC2A9, SLC30A3, SLC30A7, SLC35A5, SLC35B3, SLC35D2, SLC35G2, SLC36A4, SLC37A2, SLC37A4, SLC38A10, SLC39A1, SLC39A8, SLC3A2, SLC43A2, SLC43A3, SLC4A11, SLC4A4, SLC5A9, SLC6A1, SLC6A2, SLC6A4, SLC6A6, SLC6A8, SLC6A9, SLC7A10, SLC7A4, SLC7A7, SLC7A8, SLC8A1, SLC8A3, SLC8B1, SLC9A2, SLC9A5, SLC9D1, SLCO2B1, SLCO3A1, SLCO5A1, SLFN11, SLIT2, SLIT3, SLITRK4, SLN, SMAP2, SMARCC1, SMC2, SMIM10, SMIM11, SMIM14, SMIM8, SMOC1, SMPD3, SMPX, SMTNL1, SMTNL2, SMYD1, SMYD2, SNAI1, SNAI3, SNAPC1, SNCG, SNTA1, SNTB1, SNX21, SNX30, SNX7, SOCS2, SOX11, SOX4, SOX6, SOX9, SPATA2, SPATA21, SPATA6, SPATA6L, SPATS2, SPC25, SPECC1, SPG21, SPHK1, SPI1, SPIN2A, SPON1, SPP1, SPRED1, SPRY3, SPTAN1, SPTB, SPTLC1, SPTLC2, SQOR, SRCIN1, SRD5A3, SREK1IP1, SRF, SRGAP1, SRGAP2, SRGN, SRI, SRL, SRPK3, SRPX, SRR, SS18, ST3GAL6, ST6GAL1, ST8SIA2, ST8SIA5, STAB1, STAC3, STAMBPL1, STAP1, STAR, STARD10, STARD7, STAT5B, STBD1, STEAP4, STIL, STIMATE, STING1, STIP1, STK10, STK32A, STK39, STMN1, STRADB, STRIP2, STRN4, STS, STUB1, STX12, STXBP1, STYXL1, SUCNR1, SULF1, SULT1A1, SULT1B1, SUSD1, SVIL, SWAP70, SYK, SYN2, SYNC, SYNE3, SYNGR1, SYNGR2, SYNM, SYNPO, SYNPO2, SYPL2, SYT9, TACC2, TALDO1, TAOK3, TBC1D1, TBC1D2B, TBC1D30, TBC1D9, TBX15, TBXAS1, TCEA3, TCF19, TCF23, TCIM, TDRKH, TDRP, TEAD4, TECRL, TECTB, TEK, TENM4, TES, TESK1, TEX35, TF, TFCP2L1, TFDP2, TFEB, TFEC, TFPI, TGM3, TGM5, TH, THAP11, THEM4, THOP1, THRA, THRSP, TIAM1, TICRR, TIMM8B, TIMP4, TINAGL1, TIPE2, TKT, TLCD3A, TLE2, TLE3, TLK1, TLL1, TLN2, TLR4, TLR7, TLR8, TM4SF18, TM6SF1, TMC7, TMCC1, TMEM106A, TMEM120B, TMEM123, TMEM135, TMEM143, TMEM144, TMEM145, TMEM156, TMEM165, TMEM179, TMEM181, TMEM182, TMEM184A, TMEM220, TMEM232, TMEM236, TMEM254, TMEM266, TMEM268, TMEM35B, TMEM38A, TMEM38B, TMEM42, TMEM50A, TMEM50B, TMEM52, TMEM97, TMOD1, TMOD2, TMOD4, TMSB10, TMSB4X, TMT1A, TMT1B, TMTC4, TMUB1, TNFAIP6, TNFAIP8, TNFRSF10D, TNFRSF11A, TNFRSF12A, TNFRSF19, TNFRSF1B, TNFSF10, TNFSF4, TNFSF8, TNK2, TNNC1, TNNC2, TNNI1, TNNI2, TNNT1, TNNT3, TNR, TNS4, TOB1, TOB2, TOM1, TOP2A, TP53I11, TP53INP1, TP63, TPI1, TPM1, TPM2, TPM4, TPPP2, TRABD2B, TRAM1, TRARG1, TREM2, TRIM25, TRIM38, TRIM4, TRIM45, TRIM54, TRIM55, TRIM56, TRIM63, TRIM7, TRIM72, TRMT1, TROAP, TRPA1, TRPM6, TRPV1, TRPV2, TSHZ3, TSKS, TSPAN11, TSPAN12, TSPAN13, TSPAN15, TSPAN18, TSPO, TSPYL6, TTC21A, TTC7A, TTC9, TTC9B, TTPA, TTR, TUBA4A, TUBA8, TUBB4B, TUBG1, TWF1, TWF2, TWIST1, TWIST2, TXLNB, TXNDC12, TYROBP, UBAC1, UBALD1, UBE2D1, UBE2G1, UBE2O, UBE2QL1, UBE2S, UBE3A, UBE3C, UBFD1, UBQLN2, UBR3, UCHL1, UCP3, UGCG, ULK1, UNC119, UNC45B, UNC5B, UNC79, UNC93A, UNC93B1, USP13, USP2, USP25, USP28, USP38, USP6NL, USP8, UST, UTRN, VAPA, VAT1, VAV1, VAV3, VDAC3, VEGFC, VGLL2, VGLL3, VIL1, VIM, VIPR1, VLDLR, VNN2, VPS26A, VSIG4, VSTM1, VSTM2L, VTCN1, VWA2, VWA5A, VWA7, VWCE, WASHC1, WDFY4, WDR93, WDSUB1, WDTC1, WFIKKN2, WFS1, WHRN, WIPF1, WIPI1, WNK2, WNT4, WWC1, WWP1, XG, XIRP1, XIRP2, XK, XPNPEP2, XYLT1, YBX3, YES1, YIPF7, YPEL3, YTHDF1, YWHAB, YWHAQ, YWHAZ, ZBED8, ZBP1, ZBTB18, ZC2HC1A, ZC3H12D, ZC3HAV1, ZCCHC12, ZCCHC24, ZCWPW1, ZDBF2, ZDHHC13, ZDHHC15, ZDHHC2, ZDHHC24, ZEB2, ZER1, ZFAND5, ZFP30, ZFP36L1, ZFPM2, ZIC4, ZKSCAN2, ZMYND15, ZNF311, ZNF358, ZNF382, ZNF469, ZNF484, ZNF579, ZNF641, ZNF672, ZNF677, ZNF703, ZNF750, ZNF774, ZNF784, ZNF853, ZNF865, ZNRF1

Column: 12864_2025_11223_MOESM6_ESM.xlsx-DEMs_in_SFvsVF-Supplementary_Table_S6_List_of_all_DE_RNAs_between_LD_SF_and_VF
Genes (40): ABI3BP, ADRB3, AHNAK2, ANGPTL5, ASTN1, CACNA1C, CXCL14, DAP, DDAH1, FAM180B, FMOD, FOXD1, FOXP2, GPAT3, GREM1, GXYLT2, HPSE2, IRX2, ITGAD, KCNA6, KCNMA1, KERA, KLK11, OSR2, PAPPA2, PIEZO2, PPL, PTGFR, PTPRD, RPGRIP1, SHISA2, SHOX2, SLC4A11, SLITRK2, TBX15, TCF21, TEX11, VIL1, WT1, XG
